Paper: PMC8492314
Gene lists read by software from the paper's tables and supplementary files (Rummagene). Names were converted to human gene symbols, whatever the organism studied; row order is not kept.

Column: jciinsight-6-147474-s155.xlsx-Flow-Marker
Caption: Supplemental data 2
Genes (11): CXCR3, CD8A, CD14, NCAM1, CCR7, CD38, CD40, B3GAT1, IL7R, CD27, CD19
